Paper: PMC12527859
Source: Rummagene, which extracts columns of genes from supplementary tables. Genes are given as human symbols even where the study used another organism, and not in the table's order.

Column: fnut-12-1682308.nxml-Table_3-Label
Genes (6): PTGS2, IL1B, CASP3, IL6, BCL2, AKT1
